Paper: PMC4840156
Source: Rummagene, which extracts columns of genes from supplementary tables. Genes are given as human symbols even where the study used another organism, and not in the table's order.

Column: 40064_2016_Article_2131.nxml--Unnamed_0; 40064_2016_Article_2131.nxml--Criteria
Caption: into TFN. The results of aggregation of these fuzzy values are shown in Table **11**  Fuzzy numbers of the aggregated weights of the criteriaC1C2C3C4C5C6C7C8
Genes (6): C2, C3, C4A, C5, C6, C7
